Paper: PMC5827570
Gene lists read by software from the paper's tables and supplementary files (Rummagene). Names were converted to human gene symbols, whatever the organism studied; row order is not kept.

Column: 41598_2018_22050_MOESM1_ESM.docx-2-RT-PCR_Primer_Sequences
Caption: binding, dimerization interacting domains resulting in a loss of function. A comparison between guides# **1**  Supplementary Information
Genes (8): GAPDH, GCG, KRT19, NEUROD1, NKX2-2, PAX4, PPY, SST
